Paper: PMC7058026
Gene lists read by software from the paper's tables and supplementary files (Rummagene). Names were converted to human gene symbols, whatever the organism studied; row order is not kept.

Column: 41598_2020_Article_60934.nxml--Unnamed_0
Caption: culture conditions MSCs were almost completely negative for CD45 (leukocyte common antigen) and CD34 (gp**1**)  Immunophenotypic profile of MSCs derived from whole, concentrated and clotted BMAs analyzed by flow cytometry (n = 6)CD31CD45CD34CD44CD73CD90CD105
Genes (6): PECAM1 THY1 NT5E CD34 CD44 PTPRC
